Paper: PMC11276098
Gene lists read by software from the paper's tables and supplementary files (Rummagene). Names were converted to human gene symbols, whatever the organism studied; row order is not kept.

Column: cimb-46-00460.nxml-Table_3-SMAD_Type
Genes (8): SMAD1 SMAD2 SMAD3 SMAD4 SMAD5 SMAD6 SMAD7 SMAD9
